Paper: PMC11011761
Gene lists read by software from the paper's tables and supplementary files (Rummagene). Names were converted to human gene symbols, whatever the organism studied; row order is not kept.

Column: ijms-25-03857.nxml-Table_1-Gene
Genes (8): ACLY, ATP5F1B, CPT1A, FASN, MDH2, MLYCD, PKM, UCP2
